Paper: PMC11216402 (part 1 of 2)
Source: Rummagene, which extracts columns of genes from supplementary tables. Genes are given as human symbols even where the study used another organism, and not in the table's order.

Column: Supplemental_Table_S1.xlsx-1_DEG-Mes_VS_Epi_Cell_Lines-GENE_ID
Genes (1768): A1CF, ABCA1, ABCC2, ABCC3, ABCC9, ABHD17C, ABI3, ABI3BP, ABL2, ABLIM3, ACBD7, ACE2, ACKR1, ACKR3, ACOT11, ACP3, ACP7, ACRBP, ACSM3, ACSM5, ACTC1, ACY1, ACY3, ADAM12, ADAM19, ADAM28, ADAMTS1, ADAMTS12, ADAMTS15, ADAMTS16, ADAMTS2, ADAMTS5, ADAMTS6, ADAMTS8, ADAMTSL1, ADAP1, ADCY4, ADCY5, ADCYAP1, ADGRA2, ADGRE1, ADGRF1, ADGRG1, ADGRG5, ADGRG7, ADGRL4, ADH1C, ADH6, ADM, ADM2, ADRA1B, ADRA2A, AFF3, AGMAT, AGPAT4, AGR2, AGR3, AHSG, AIM2, AKAP19, AKNAD1, AKR1B10, AKR1C2, AKR1C3, AKR1C4, AKR7A3, AKT3, ALB, ALDH1A1, ALDH3A1, ALDH3B2, ALDH4A1, ALDOB, ALOX15, ALOX5AP, ALPK2, ALPK3, AMBP, AMN, AMOTL1, AMPD3, ANK2, ANKRD22, ANKRD30B, ANKRD33B, ANKRD40CL, ANKRD55, ANKRD6, ANKS4B, ANO1, ANO4, ANO9, ANOS1, ANTXR1, ANXA10, ANXA13, ANXA4, ANXA9, AOX1, AP1M2, APCDD1L, APOA1, APOA2, APOBEC1, APOC2, APOD, APOH, AQP1, AQP5, AQP6, AREG, ARFGEF3, ARHGAP22, ARHGAP27, ARHGAP31, ARHGAP32, ARHGAP8, ARHGEF16, ARHGEF35, ARHGEF5, ARID3B, ARL13B, ARL14, ARMCX1, ARMCX2, ARSL, ASB4, ASCL2, ASCL3, ASIC2, ASTN1, ATAD3C, ATG9B, ATP10B, ATP1A2, ATP2B2, ATP2C2, ATP6V0D2, ATP8A1, ATP8B2, AXIN2, AXL, AZGP1, AZIN2, B3GNT3, B3GNT8, BAAT, BACE2, BAIAP2L2, BANK1, BASP1, BATF, BATF3, BBC3, BCAS1, BCAT1, BCHE, BCL11B, BCL2A1, BCL2L14, BCL2L15, BDH1, BEND6, BEST3, BGN, BICC1, BICDL1, BICDL2, BIK, BIN2, BIRC3, BLNK, BMPER, BMX, BNC1, BOC, BRI3BP, BSPRY, BST1, BTBD16, BTG4, BTNL3, BTNL8, C10orf90, C11orf52, C11orf87, C16orf54, C1QTNF2, C1QTNF6, C1QTNF7, C1R, C1S, C1orf116, C1orf210, C1orf94, C20orf141, C2CD4A, C2CD4B, C2orf15, C2orf72, C3, C3AR1, C3orf18, C4A, C4B, C6orf118, C6orf132, C6orf15, C8G, C8orf88, C9orf152, CA2, CA5B, CABP7, CACNA1D, CACNB4, CADM3, CALB1, CALHM2, CALML4, CAMK1D, CAMK1G, CAMK2A, CAMK4, CAMSAP3, CAP2, CAPN13, CAPN5, CAPN8, CAPN9, CAPSL, CASP14, CASP5, CATSPER1, CATSPERB, CATSPERT, CATSPERZ, CAV1, CAV2, CAVIN2, CBLC, CBLN2, CCBE1, CCDC169, CCDC188, CCDC38, CCDC80, CCDC85A, CCDC88A, CCL22, CCN1, CCN3, CCN4, CCN5, CCNI2, CCNP, CCR1, CD109, CD163, CD164L2, CD177, CD1D, CD22, CD274, CD28, CD300LF, CD38, CD5L, CD69, CDC42EP3, CDC42EP5, CDC50B, CDH1, CDH13, CDH15, CDH17, CDH18, CDH3, CDH4, CDHR1, CDHR2, CDHR4, CDHR5, CDKL2, CDS1, CDX1, CDX2, CEACAM1, CEACAM5, CEACAM6, CEACAM7, CEP126, CEP295NL, CEP85L, CES3, CFAP300, CFAP58, CFAP92, CFH, CFL2, CGA, CGN, CHAC1, CHDH, CHMP4C, CHN1, CHN2, CHRDL1, CHRM2, CHST1, CHST11, CHST5, CIBAR1, CIDEC, CIMIP2B, CKMT1B, CLDN1, CLDN11, CLDN14, CLDN16, CLDN18, CLDN2, CLDN23, CLDN4, CLDN7, CLEC12B, CLEC2B, CLEC2D, CLEC3B, CLGN, CLIC2, CLIP4, CLMP, CLRN3, CLSPN, CLTCL1, CLXN, CLYBL, CMTM8, CNDP1, CNIH3, CNKSR1, CNTLN, CNTNAP1, CNTNAP2, COL12A1, COL13A1, COL17A1, COL18A1, COL1A1, COL1A2, COL28A1, COL4A2, COL5A1, COL6A1, COL6A2, COL6A3, COL7A1, COL9A1, COL9A2, CORO2A, COXFA4L3, CPA3, CPA4, CPB1, CPE, CPLANE1, CPLX3, CR2, CRACR2B, CRB3, CRHBP, CRIM1, CRIP2, CRIPTO, CRISPLD2, CRTAM, CRYBG2, CRYGN, CRYL1, CSF1, CSF2RB, CSPG4, CSRP2, CSRP3, CSTA, CTHRC1, CTSE, CTSH, CTSW, CUBN, CXCL10, CXCL16, CXCL17, CXCL6, CYB5R2, CYBB, CYBRD1, CYLC2, CYP11A1, CYP2B6, CYP2C18, CYP2C19, CYP2J2, CYP2S1, CYP2U1, CYP2W1, CYP3A5, CYP46A1, CYP4A22, CYP4B1, CYP4F2, CYP4F3, CYP4F8, CYSLTR1, CYTH4, CYTIP, CYTL1, DAPP1, DAW1, DBH, DCBLD2, DCDC2, DCN, DDC, DDR1, DDR2, DEGS2, DENND1C, DENND2C, DEPTOR, DGAT2, DGKI, DHRS2, DHRS9, DIO2, DIP2C, DKK3, DLG3, DLGAP1, DLL4, DMBT1, DMD, DMTN, DNAI7, DNAJB4, DNAJB5, DNAJC18, DNER, DNM1, DOCK10, DOCK2, DPEP1, DPP6, DPT, DPYD, DPYSL3, DQX1, DRC11, DRC9, DSC2, DSE, DSEL, DSG3, DST, DTNA, DTX1, DTX4, DUSP10, DUSP4, DUSP6, DYNC2H1, DYRK3, DYSF, DZIP1L, EBF1, EBF3, ECM2, ECSCR, EDIL3, EEPD1, EFEMP1, EFNA1, EFNA3, EFNB1, EGFLAM, EHF, ELF3, ELFN2, ELK3, ELL3, ELMO3, ELMOD1, EMILIN1, ENC1, ENOX1, ENPP1, ENPP2, ENTPD2, EPB41L4B, EPCAM, EPHA1, EPHB6, EPHX2, EPHX3, EPN3, EPS8L1, EPS8L3, EQTN, ERAP2, ERBB3, ERC2, ERG, ERLN, ERMN, ERMP1, ERN2, ERO1B, ERP27, ERV3-1, ESAM, ESM1, ESRP1, ESRP2, ETHE1, ETS1, EVA1A, EVC, EVI2A, EVI2B, EVPL, EXT1, EYA1, F10, F11R, F2R, F2RL2, F2RL3, F3, FA2H, FAAH, FAAH2, FABP1, FAIM2, FAM110C, FAM13C, FAM167A, FAM180A, FAM221A, FAM3B, FAM3D, FAM47E, FAM81A, FAT3, FAT4, FAXDC2, FBLN2, FBLN5, FBLN7, FBN1, FBP1, FBXL13, FBXO32, FCAMR, FCGRT, FCHO1, FER1L5, FERMT1, FGB, FGF1, FGF21, FGF5, FGF7, FGFR2, FGFR4, FGR, FHIT, FHL1, FHOD3, FJX1, FLI1, FLNC, FLRT3, FLT1, FMN2, FMNL1, FMNL3, FMO5, FMOD, FMR1NB, FN1, FN3K, FOLR3, FOSL1, FOXA1, FOXA2, FOXA3, FOXJ1, FOXN1, FOXP2, FOXQ1, FRAT2, FRK, FRMD4A, FRMD6, FRMPD4, FSBP, FST, FSTL1, FSTL4, FUT1, FUT2, FUT3, FUT4, FUT6, FUT9, FXYD3, FXYD4, FZD5, GABRA6, GALNT12, GALNT15, GALNT3, GALNT4, GALNT8, GALNT9, GAREM1, GARIN5A, GAS2, GAS7, GATA4, GATA6, GATM, GBE1, GCH1, GCHFR, GCLC, GCNT3, GCNT4, GDF15, GDF5, GDNF, GDPD3, GEM, GFPT2, GFRA1, GGT1, GGT5, GGT6, GHR, GIPC2, GJB1, GJB2, GJC1, GLB1L2, GLS2, GLT8D2, GLTPD2, GLYCTK, GMDS, GNB3, GNB4, GNG11, GNG2, GNGT2, GNLY, GOLGA8M, GOLT1A, GP2, GPA33, GPC3, GPC6, GPD1, GPR15, GPR160, GPR162, GPR176, GPR22, GPR35, GPR4, GPR65, GPR68, GPR85, GPT2, GPX2, GRB7, GREB1, GRHL1, GRHL2, GRHL3, GRIK2, GRTP1, GSDMB, GSDME, GSTA1, GSTA2, GSTM1, GSTO2, GTSF1L, GUCA2A, GUCA2B, GUCY2C, GXYLT2, H1-8, H3C4, H4C16, HAAO, HABP2, HACD4, HAL, HAS2, HAS3, HCFC2, HCN2, HDGFL1, HECTD2, HECW1, HECW2, HEG1, HEPACAM2, HEPH, HGD, HHIP, HHIPL2, HHLA2, HIC1, HID1, HIF3A, HIVEP2, HLA-DMA, HLTF, HLX, HMGB4, HMGCS2, HNF1A, HNF4A, HOOK1, HOXA11, HOXD10, HOXD11, HPCAL4, HPD, HPDL, HRC, HS3ST1, HS3ST3A1, HS3ST3B1, HSD11B1, HSD11B2, HSD17B2, HSH2D, HTR7, HYAL1, HYCC1, ICA1, ICAM5, IFI16, IFI44, IFI44L, IGF1, IGFBP3, IGFBP5, IGFBP6, IGFBP7, IGFL1, IGFL2, IGFN1, IGSF10, IHH, IHO1, IKBIP, IL11, IL12A, IL12RB1, IL13RA2, IL17D, IL17RB, IL17RE, IL1A, IL1R2, IL1RN, IL20RA, IL21R, IL24, IL2RB, IL2RG, IL33, IL33R, IL6, IL7R, ILDR1, INAVA, INHBA, INKA1, INSYN2A, INSYN2B, IQANK1, IQGAP2, IRF6, IRF8, IRS4, IRX1, IRX3, ISLR2, ISM1, ISX, ITGA1, ITGA11, ITGA2B, ITGA4, ITGA5, ITGB2, ITGB3, ITGB4, ITGB6, ITGB7, ITGBL1, ITIH5, ITK, ITLN1, ITM2A, ITPKA, ITPR1, ITPRIP, IYD, IZUMO1, JAML, JAZF1, JCAD, JHY, JPH2, JUP, KALRN, KATNAL1, KCNB1, KCNE3, KCNG1, KCNH8, KCNJ11, KCNJ3, KCNJ6, KCNK10, KCNMA1, KCNN2, KCNQ1, KCNQ4, KCNQ5, KCNS1, KCNT2, KCNU1, KCTD16, KDF1, KHDC1L, KHK, KIAA0040, KIAA0408, KIAA1549L, KIAA1586, KIAA1614, KIAA1755, KIF12, KIF5C, KIFC3, KIR2DL4, KIRREL1, KIRREL3, KLF1, KLF17, KLF5, KLF7, KLHDC8B, KLHL38, KLK1, KLK11, KLRC4, KRT20, KRT23, KRT5, KRT6B, KRT79, KRTAP1-5, KRTCAP3, KY, LAD1, LAMA4, LAMC2, LAMP5, LAPTM5, LARGE2, LAT, LAYN, LCE2A, LCNL1, LDB2, LEMD1, LEPR, LETM2, LGALS2, LGALS4, LGALS9, LGALS9C, LGR5, LHB, LIFR, LIMCH1, LIN28A, LIPC, LIPH, LIPM, LLGL2, LMOD1, LMTK1, LMTK3, LOC400499, LOX, LOXL2, LOXL4, LPAR2, LPAR5, LPAR6, LRATD1, LRG1, LRP12, LRP5, LRRC17, LRRC31, LRRC36, LRRC38, LRRC66, LRRC7, LRRC71, LRRC74B, LRRC8C, LRRIQ1, LRRK2, LRRN4CL, LRRTM3, LSP1, LSR, LTBP2, LTF, LUZP2, LY6G6C, LY6K, LY96, LYNX1, LYPD2, LYPD6, LYZ, MAB21L2, MACC1, MACROD2, MAG, MAGI2, MAL2, MAMDC2, MANSC1, MAP1A, MAP1B, MAP3K19, MAP3K21, MAP3K7CL, MAP7, MAP7D3, MAPK13, MAPK8IP1, MARCHF10, MARCHF4, MARCO, MARVELD2, MARVELD3, MBNL3, MCC, MCTP2, MDFI, MEDAG, MEGF10, MEI1, MEIOC, MEP1A, MET, MEX3B, MGAM2, MGARP, MGAT5B, MGST2, MIOX, MISP, MISP3, MITF, MKRN2OS, MKX, MLXIPL, MME, MMP15, MMP19, MMP2, MMP3, MMP8, MMRN1, MNX1, MOB3B, MOGAT2, MOGAT3, MORC4, MOXD1, MPZL2, MPZL3, MRC2, MRGPRF, MS4A4A, MS4A8, MSANTD3, MSC, MST1R, MSX2, MT1G, MTCL2, MTCL3, MTTP, MTUS1, MTX3, MUC1, MUC17, MUC2, MUC20, MUC5AC, MUC5B, MUC6, MUC7, MUCL3, MXRA7, MYB, MYBL1, MYBPC1, MYCN, MYH14, MYH2, MYLK, MYLK3, MYO15B, MYO1A, MYO1D, MYO1G, MYO5A, MYO5B, MYO5C, MYORG, MYPN, MYRFL, NACAD, NALCN, NAP1L2, NAT2, NAV1, NAV3, NBEA, NBEAL2, NCMAP, NDRG2, NEB, NECAB1, NEDD4, NEGR1, NEK3, NEUROG2, NGF, NHERF4, NHSL1, NHSL2, NID2, NIN, NIPAL2, NKD1, NKX6-1, NLRP10, NLRP3, NMNAT3, NNMT, NOCT, NOSTRIN, NOTCH2, NOTUM, NOX1, NOXA1, NPAS3, NPC1L1, NPFF, NPR3, NPTX1, NR1I2, NR3C1, NR4A1, NR4A2, NR5A2, NRARP, NRIP3, NRK, NRP1, NRP2, NRROS, NRXN2, NT5E, NTF3, NUAK1, NUDT8, NXPE3, OAS1, OCLN, ODAM, OGFRL1, OLFM4, OLFML2B, OLFML3, OMG, OPCML, OPLAH, OR10J1, OR2L13, OR2W3, OR51E2, ORM2, OSMR, OTC, OVGP1, OVOL1, OVOL2, OXER1, OXTR, P2RX6, P2RX7, P3H2, P3H3, PAG1, PAGE2B, PAGE4, PAH, PALM3, PALMD, PAPPA, PAPSS2, PAQR8, PARVG, PBX3, PCDH1, PCDHGA12, PCDHGB4, PCDHGC4, PCDHGC5, PCK1, PCK2, PCOLCE, PDCD1LG2, PDE10A, PDE1C, PDE2A, PDGFRA, PDGFRB, PDLIM3, PDLIM4, PDPN, PDX1, PDZD2, PDZK1IP1, PEAR1, PEX5L, PGC, PGCKA1, PGR, PHACTR1, PHC1, PHETA1, PHGR1, PI3, PIEZO2, PIGR, PIK3AP1, PIK3C2B, PIK3CD, PIP5K1B, PIWIL4, PKDCC, PKHD1, PKIA, PKP3, PLA1A, PLA2G2A, PLA2G2F, PLA2G4C, PLA2G4E, PLA2G4F, PLAAT2, PLAAT3, PLAT, PLCH1, PLD5, PLEKHB1, PLEKHG1, PLEKHH1, PLEKHO1, PLK2, PLLP, PLOD2, PLPP2, PLPPR1, PLPPR4, PLPPR5, PLS1, PLXNA4, PLXNB1, PLXNC1, PMFBP1, PMP22, PNLDC1, PNLIPRP3, PNMA5, PODN, POF1B, POU2AF1, POU2AF3, POU3F2, PPFIBP2, PPP1R14D, PPP1R18, PPP1R1B, PPP1R36, PPP1R3C, PPP2R2B, PPP2R3A, PRAP1, PRDM8, PREX1, PRICKLE2, PRKCZ, PRKG1, PRODH, PROM1, PROM2, PRR15, PRR15L, PRR27, PRRG2, PRRX1, PRSS1, PRSS16, PRSS22, PRSS8, PRTG, PRUNE2, PSD4, PSG5, PTGER3, PTGES, PTGFR, PTGIS, PTHLH, PTK6, PTN, PTP4A3, PTPN14, PTPN22, PTPN6, PTPRH, PTPRM, PTPRN, PTPRO, PTPRT, PTX3, PVALB, PYGL, PYGO1, QKI, RAB11FIP4, RAB17, RAB20, RAB23, RAB25, RAB31, RAB37, RAB3B, RAB40B, RAC2, RAD21L1, RAET1E, RAET1G, RAI14, RALGAPA2, RALGPS1, RAP1GAP, RAPGEF5, RAPGEFL1, RARRES2, RASA4B, RASAL1, RASAL2, RASIP1, RASSF6, RASSF8, RBBP8NL, RBM24, RBM47, RBP2, RCN3, RCSD1, RDH10, RDH16, RECQL, REEP6, REG1A, REG3A, REG4, REM1, RENBP, RFTN1, RFX8, RGN, RGS16, RGS5, RGS7, RGS9, RHOU, RHOV, RIIAD1, RIMS2, RINL, RIPK3, RNASE1, RNASE11, RNASE4, RNASET2, RND1, RND3, RNF128, RNF150, RNF17, RNF183, RNF186, RNF223, RNF43, ROBO4, RORA, RORB, RORC, ROS1, RPL10L, RRAD, RSPH1, RTKN, RTL8B, RUNX1T1, RUNX2, S100A14, S100A2, S100A3, S100P, S1PR1, SAA1, SAA2, SACK1A, SACK1E, SACK1F, SACK1H, SACS, SAMD3, SAMD4A, SAMD5, SAMD9, SAMD9L, SARDH, SAXO3, SBSN, SCEL, SCG5, SCGB2A1, SCHIP1, SCN1A, SCN1B, SCN3B, SCN8A, SCNN1A, SDC1, SDCBP2, SDR16C5, SEC14L6, SEL1L3, SELENOP, SEMA4G, SEMA6D, SEPTIN4, SERPINA3, SERPINA4, SERPINB4, SERPINB7, SERPINE1, SETBP1, SEZ6, SFTA2, SFTPB, SGCE, SGK1, SGK2, SGPP2, SH2D3A, SH2D5, SH2D6, SH3BGRL2, SH3BP1, SH3GL3, SH3RF3, SH3YL1, SHC3, SHC4, SHD, SHE, SHH, SHISA4, SHISAL1, SHOX2, SI, SIDT1, SIGLEC12, SIGLEC9, SIM1, SIX2, SIX4, SLAMF6, SLAMF7, SLC14A1, SLC16A12, SLC16A5, SLC16A7, SLC17A4, SLC18B1, SLC19A3, SLC1A7, SLC22A23, SLC22A3, SLC22A4, SLC23A3, SLC24A3, SLC26A9, SLC27A5, SLC29A2, SLC29A3, SLC2A14, SLC2A5, SLC34A2, SLC35D3, SLC35F3, SLC35G2, SLC35G6, SLC37A1, SLC38A11, SLC38A5, SLC39A5, SLC3A1, SLC40A1, SLC43A1, SLC44A3, SLC44A4, SLC4A10, SLC4A7, SLC51B, SLC52A3, SLC5A1, SLC5A9, SLC60A1, SLC67A1, SLC68A1, SLC6A19, SLC9A2, SLC9A4, SLC9A9, SLCO2B1, SLIT3, SLITRK2, SMAGP, SMCP, SMIM22, SMIM24, SMIM3, SMPD3, SMPDL3B, SMPX, SMYD3, SNAI2, SNAPC1, SNED1, SNORC, SNX29, SOAT1, SORCS2, SOWAHB, SOX2, SOX9, SP140, SPACA4, SPANXC, SPATA13, SPATA4, SPATA6L, SPDEF, SPEG, SPINK1, SPINK4, SPINK7, SPINT1, SPINT2, SPIRE1, SPIRE2, SPMIP11, SPN, SPNS2, SPNS3, SPOCD1, SPOCK1, SPOCK3, SPRY1, SPTSSB, SPX, SRPX, ST14, ST3GAL3, ST6GAL2, ST6GALNAC1, ST6GALNAC5, ST8SIA4, STAC, STAC3, STAP2, STARD10, STARD8, STARD9, STC1, STC2, STK32A, STON1, STXBP2, STXBP6, SULT1C2, SULT1E1, SULT2B1, SUSD5, SV2A, SVEP1, SYDE1, SYK, SYNE1, SYNPO2L, SYT13, SYT14, SYT8, SYTL1, SYTL3, TACSTD2, TAFA2, TANC2, TBC1D30, TBC1D9, TBCEL, TBX15, TBX18, TBX4, TBX6, TC2N, TCEAL2, TCEAL5, TCF21, TCN1, TDRD10, TDRD12, TEKT5, TENM2, TESC, TEX11, TEX35, TEX48, TF, TFF1, TFF2, TFF3, TGFA, TGFB1I1, TGFB2, TGFBI, TGM2, THBS1, THEMIS2, THSD1, TIAM2, TICAM2, TIE1, TIMP2, TIMP3, TINAG, TJP3, TLDC2, TLL1, TM4SF20, TM4SF4, TM4SF5, TMC4, TMC5, TMC7, TMC8, TMED6, TMEM102, TMEM125, TMEM139, TMEM144, TMEM150B, TMEM158, TMEM200A, TMEM233, TMEM238, TMEM238L, TMEM239, TMEM253, TMEM40, TMEM45A, TMEM45B, TMEM52, TMEM54, TMEM62, TMEM65, TMEM71, TMEM82, TMPRSS13, TMPRSS2, TMPRSS4, TMPRSS5, TMT1B, TMTC1, TMTC2, TNC, TNFAIP3, TNFAIP6, TNFRSF11A, TNFRSF8, TNFRSF9, TNFSF13, TNFSF14, TNFSF8, TNNC1, TNNI1, TNNI3, TNNT2, TNS2, TNXB, TOGARAM2, TOX2, TOX3, TP53AIP1, TPPP, TPST1, TRAM2, TREM2, TRIM10, TRIM15, TRIM31, TRIM55, TRIM6, TRIM9, TRPA1, TRPC1, TRPC6, TRPM4, TRPV3, TSPAN11, TSPAN12, TSPAN13, TSPAN15, TSPAN4, TSPAN7, TSPAN8, TSPO2, TSSK1B, TSTD1, TTBK1, TTBK2, TTC22, TTC39A, TTC9, TTLL10, TTLL13, TTLL6, TTR, TUBB6, TXLNB, TXNDC2, UBD, UCN2, UGT2A3, UGT2B15, UGT3A2, UGT8, ULBP2, UNC5CL, UNC93A, UPK2, USH1C, USP44, VAMP8, VASN, VAT1L, VCAM1, VCAN, VCX, VCX3B, VEGFC, VEPH1, VGLL3, VIL1, VILL, VIPR1, VSIG1, VSIG2, VSNL1, VSTM5, VWA2, VWDE, VWF, VXN, WDR35, WDR38, WHRN, WIPF1, WNK3, WNK4, WNT2, WNT5A, WNT9A, WWTR1, XG, XK, XKR3, XKRX, YAP1, YPEL4, ZBED3, ZBTB10, ZC3H12C, ZCCHC24, ZDBF2, ZDHHC23, ZEB1, ZEB2, ZFHX4, ZFP57, ZFPM2, ZIK1, ZMYND15, ZNF135, ZNF141, ZNF219, ZNF296, ZNF365, ZNF366, ZNF385D, ZNF418, ZNF451, ZNF475, ZNF549, ZNF626, ZNF671, ZNF677, ZNF697, ZP1

Column: Supplemental_Table_S1.xlsx-1_DEG-Mes_VS_Epi_Cell_Lines-GENE_SYMBOL
Genes (1766): A1CF, ABCA1, ABCC2, ABCC3, ABCC9, ABHD17C, ABI3, ABI3BP, ABL2, ABLIM3, ACBD7, ACE2, ACKR1, ACKR3, ACOT11, ACP3, ACP7, ACRBP, ACSM3, ACSM5, ACTC1, ACY1, ACY3, ADAM12, ADAM19, ADAM28, ADAMTS1, ADAMTS12, ADAMTS15, ADAMTS16, ADAMTS2, ADAMTS5, ADAMTS6, ADAMTS8, ADAMTSL1, ADAP1, ADCY4, ADCY5, ADCYAP1, ADGRA2, ADGRE1, ADGRF1, ADGRG1, ADGRG5, ADGRG7, ADGRL4, ADH1C, ADH6, ADM, ADM2, ADRA1B, ADRA2A, AFF3, AGMAT, AGPAT4, AGR2, AGR3, AHSG, AIM2, AKAP19, AKNAD1, AKR1B10, AKR1C2, AKR1C3, AKR1C4, AKR7A3, AKT3, ALB, ALDH1A1, ALDH3A1, ALDH3B2, ALDH4A1, ALDOB, ALOX15, ALOX5AP, ALPK2, ALPK3, AMBP, AMN, AMOTL1, AMPD3, ANK2, ANKRD22, ANKRD30B, ANKRD33B, ANKRD40CL, ANKRD55, ANKRD6, ANKS4B, ANO1, ANO4, ANO9, ANOS1, ANTXR1, ANXA10, ANXA13, ANXA4, ANXA9, AOX1, AP1M2, APCDD1L, APOA1, APOA2, APOBEC1, APOC2, APOD, APOH, AQP1, AQP5, AQP6, AREG, ARFGEF3, ARHGAP22, ARHGAP27, ARHGAP31, ARHGAP32, ARHGAP8, ARHGEF16, ARHGEF35, ARHGEF5, ARID3B, ARL13B, ARL14, ARMCX1, ARMCX2, ARSL, ASB4, ASCL2, ASCL3, ASIC2, ASTN1, ATAD3C, ATG9B, ATP10B, ATP1A2, ATP2B2, ATP2C2, ATP6V0D2, ATP8A1, ATP8B2, AXIN2, AXL, AZGP1, AZIN2, B3GNT3, B3GNT8, BAAT, BACE2, BAIAP2L2, BANK1, BASP1, BATF, BATF3, BBC3, BCAS1, BCAT1, BCHE, BCL11B, BCL2A1, BCL2L14, BCL2L15, BDH1, BEND6, BEST3, BGN, BICC1, BICDL1, BICDL2, BIK, BIN2, BIRC3, BLNK, BMPER, BMX, BNC1, BOC, BRI3BP, BSPRY, BST1, BTBD16, BTG4, BTNL3, BTNL8, C10orf90, C11orf52, C11orf87, C16orf54, C1QTNF2, C1QTNF6, C1QTNF7, C1R, C1S, C1orf116, C1orf210, C1orf94, C20orf141, C2CD4A, C2CD4B, C2orf15, C2orf72, C3, C3AR1, C3orf18, C4A, C4B, C6orf118, C6orf132, C6orf15, C8G, C8orf88, C9orf152, CA2, CA5B, CABP7, CACNA1D, CACNB4, CADM3, CALB1, CALHM2, CALML4, CAMK1D, CAMK1G, CAMK2A, CAMK4, CAMSAP3, CAP2, CAPN13, CAPN5, CAPN8, CAPN9, CAPSL, CASP14, CASP5, CATSPER1, CATSPERB, CATSPERT, CATSPERZ, CAV1, CAV2, CAVIN2, CBLC, CBLN2, CCBE1, CCDC169, CCDC188, CCDC38, CCDC80, CCDC85A, CCDC88A, CCL22, CCN1, CCN3, CCN4, CCN5, CCNI2, CCNP, CCR1, CD109, CD163, CD164L2, CD177, CD1D, CD22, CD274, CD28, CD300LF, CD38, CD5L, CD69, CDC42EP3, CDC42EP5, CDC50B, CDH1, CDH13, CDH15, CDH17, CDH18, CDH3, CDH4, CDHR1, CDHR2, CDHR4, CDHR5, CDKL2, CDS1, CDX1, CDX2, CEACAM1, CEACAM5, CEACAM6, CEACAM7, CEP126, CEP295NL, CEP85L, CES3, CFAP300, CFAP58, CFAP92, CFH, CFL2, CGA, CGN, CHAC1, CHDH, CHMP4C, CHN1, CHN2, CHRDL1, CHRM2, CHST1, CHST11, CHST5, CIBAR1, CIDEC, CIMIP2B, CKMT1B, CLDN1, CLDN11, CLDN14, CLDN16, CLDN18, CLDN2, CLDN23, CLDN4, CLDN7, CLEC12B, CLEC2B, CLEC2D, CLEC3B, CLGN, CLIC2, CLIP4, CLMP, CLRN3, CLSPN, CLTCL1, CLXN, CLYBL, CMTM8, CNDP1, CNIH3, CNKSR1, CNTLN, CNTNAP1, CNTNAP2, COL12A1, COL13A1, COL17A1, COL18A1, COL1A1, COL1A2, COL28A1, COL4A2, COL5A1, COL6A1, COL6A2, COL6A3, COL7A1, COL9A1, COL9A2, CORO2A, COXFA4L3, CPA3, CPA4, CPB1, CPE, CPLANE1, CPLX3, CR2, CRACR2B, CRB3, CRHBP, CRIM1, CRIP2, CRIPTO, CRISPLD2, CRTAM, CRYBG2, CRYGN, CRYL1, CSF1, CSF2RB, CSPG4, CSRP2, CSRP3, CSTA, CTHRC1, CTSE, CTSH, CTSW, CUBN, CXCL10, CXCL16, CXCL17, CXCL6, CYB5R2, CYBB, CYBRD1, CYLC2, CYP11A1, CYP2B6, CYP2C18, CYP2C19, CYP2J2, CYP2S1, CYP2U1, CYP2W1, CYP3A5, CYP46A1, CYP4A22, CYP4B1, CYP4F2, CYP4F3, CYP4F8, CYSLTR1, CYTH4, CYTIP, CYTL1, DAPP1, DAW1, DBH, DCBLD2, DCDC2, DCN, DDC, DDR1, DDR2, DEGS2, DENND1C, DENND2C, DEPTOR, DGAT2, DGKI, DHRS2, DHRS9, DIO2, DIP2C, DKK3, DLG3, DLGAP1, DLL4, DMBT1, DMD, DMTN, DNAI7, DNAJB4, DNAJB5, DNAJC18, DNER, DNM1, DOCK10, DOCK2, DPEP1, DPP6, DPT, DPYD, DPYSL3, DQX1, DRC11, DRC9, DSC2, DSE, DSEL, DSG3, DST, DTNA, DTX1, DTX4, DUSP10, DUSP4, DUSP6, DYNC2H1, DYRK3, DYSF, DZIP1L, EBF1, EBF3, ECM2, ECSCR, EDIL3, EEPD1, EFEMP1, EFNA1, EFNA3, EFNB1, EGFLAM, EHF, ELF3, ELFN2, ELK3, ELL3, ELMO3, ELMOD1, EMILIN1, ENC1, ENOX1, ENPP1, ENPP2, ENTPD2, EPB41L4B, EPCAM, EPHA1, EPHB6, EPHX2, EPHX3, EPN3, EPS8L1, EPS8L3, EQTN, ERAP2, ERBB3, ERC2, ERG, ERLN, ERMN, ERMP1, ERN2, ERO1B, ERP27, ERV3-1, ESAM, ESM1, ESRP1, ESRP2, ETHE1, ETS1, EVA1A, EVC, EVI2A, EVI2B, EVPL, EXT1, EYA1, F10, F11R, F2R, F2RL2, F2RL3, F3, FA2H, FAAH, FAAH2, FABP1, FAIM2, FAM110C, FAM13C, FAM167A, FAM180A, FAM221A, FAM3B, FAM3D, FAM47E, FAM81A, FAT3, FAT4, FAXDC2, FBLN2, FBLN5, FBLN7, FBN1, FBP1, FBXL13, FBXO32, FCAMR, FCGRT, FCHO1, FER1L5, FERMT1, FGB, FGF1, FGF21, FGF5, FGF7, FGFR2, FGFR4, FGR, FHIT, FHL1, FHOD3, FJX1, FLI1, FLNC, FLRT3, FLT1, FMN2, FMNL1, FMNL3, FMO5, FMOD, FMR1NB, FN1, FN3K, FOLR3, FOSL1, FOXA1, FOXA2, FOXA3, FOXJ1, FOXN1, FOXP2, FOXQ1, FRAT2, FRK, FRMD4A, FRMD6, FRMPD4, FSBP, FST, FSTL1, FSTL4, FUT1, FUT2, FUT3, FUT4, FUT6, FUT9, FXYD3, FXYD4, FZD5, GABRA6, GALNT12, GALNT15, GALNT3, GALNT4, GALNT8, GALNT9, GAREM1, GARIN5A, GAS2, GAS7, GATA4, GATA6, GATM, GBE1, GCH1, GCHFR, GCLC, GCNT3, GCNT4, GDF15, GDF5, GDNF, GDPD3, GEM, GFPT2, GFRA1, GGT1, GGT5, GGT6, GHR, GIPC2, GJB1, GJB2, GJC1, GLB1L2, GLS2, GLT8D2, GLTPD2, GLYCTK, GMDS, GNB3, GNB4, GNG11, GNG2, GNGT2, GNLY, GOLGA8M, GOLT1A, GP2, GPA33, GPC3, GPC6, GPD1, GPR15, GPR160, GPR162, GPR176, GPR22, GPR35, GPR4, GPR65, GPR68, GPR85, GPT2, GPX2, GRB7, GREB1, GRHL1, GRHL2, GRHL3, GRIK2, GRTP1, GSDMB, GSDME, GSTA1, GSTA2, GSTM1, GSTO2, GTSF1L, GUCA2A, GUCA2B, GUCY2C, GXYLT2, H1-8, H3C4, HAAO, HABP2, HACD4, HAL, HAS2, HAS3, HCFC2, HCN2, HDGFL1, HECTD2, HECW1, HECW2, HEG1, HEPACAM2, HEPH, HGD, HHIP, HHIPL2, HHLA2, HIC1, HID1, HIF3A, HIVEP2, HLA-DMA, HLTF, HLX, HMGB4, HMGCS2, HNF1A, HNF4A, HOOK1, HOXA11, HOXD10, HOXD11, HPCAL4, HPD, HPDL, HRC, HS3ST1, HS3ST3A1, HS3ST3B1, HSD11B1, HSD11B2, HSD17B2, HSH2D, HTR7, HYAL1, HYCC1, ICA1, ICAM5, IFI16, IFI44, IFI44L, IGF1, IGFBP3, IGFBP5, IGFBP6, IGFBP7, IGFL1, IGFL2, IGFN1, IGSF10, IHH, IHO1, IKBIP, IL11, IL12A, IL12RB1, IL13RA2, IL17D, IL17RB, IL17RE, IL1A, IL1R2, IL1RN, IL20RA, IL21R, IL24, IL2RB, IL2RG, IL33, IL33R, IL6, IL7R, ILDR1, INAVA, INHBA, INKA1, INSYN2A, INSYN2B, IQANK1, IQGAP2, IRF6, IRF8, IRS4, IRX1, IRX3, ISLR2, ISM1, ISX, ITGA1, ITGA11, ITGA2B, ITGA4, ITGA5, ITGB2, ITGB3, ITGB4, ITGB6, ITGB7, ITGBL1, ITIH5, ITK, ITLN1, ITM2A, ITPKA, ITPR1, ITPRIP, IYD, IZUMO1, JAML, JAZF1, JCAD, JHY, JPH2, JUP, KALRN, KATNAL1, KCNB1, KCNE3, KCNG1, KCNH8, KCNJ11, KCNJ3, KCNJ6, KCNK10, KCNMA1, KCNN2, KCNQ1, KCNQ4, KCNQ5, KCNS1, KCNT2, KCNU1, KCTD16, KDF1, KHDC1L, KHK, KIAA0040, KIAA0408, KIAA1549L, KIAA1586, KIAA1614, KIAA1755, KIF12, KIF5C, KIFC3, KIR2DL4, KIRREL1, KIRREL3, KLF1, KLF17, KLF5, KLF7, KLHDC8B, KLHL38, KLK1, KLK11, KLRC4, KRT20, KRT23, KRT5, KRT6B, KRT79, KRTAP1-5, KRTCAP3, KY, LAD1, LAMA4, LAMC2, LAMP5, LAPTM5, LARGE2, LAT, LAYN, LCE2A, LCNL1, LDB2, LEMD1, LEPR, LETM2, LGALS2, LGALS4, LGALS9, LGALS9C, LGR5, LHB, LIFR, LIMCH1, LIN28A, LIPC, LIPH, LIPM, LLGL2, LMOD1, LMTK1, LMTK3, LOX, LOXL2, LOXL4, LPAR2, LPAR5, LPAR6, LRATD1, LRG1, LRP12, LRP5, LRRC17, LRRC31, LRRC36, LRRC38, LRRC66, LRRC7, LRRC71, LRRC74B, LRRC8C, LRRIQ1, LRRK2, LRRN4CL, LRRTM3, LSP1, LSR, LTBP2, LTF, LUZP2, LY6G6C, LY6K, LY96, LYNX1, LYPD2, LYPD6, LYZ, MAB21L2, MACC1, MACROD2, MAG, MAGI2, MAL2, MAMDC2, MANSC1, MAP1A, MAP1B, MAP3K19, MAP3K21, MAP3K7CL, MAP7, MAP7D3, MAPK13, MAPK8IP1, MARCHF10, MARCHF4, MARCO, MARVELD2, MARVELD3, MBNL3, MCC, MCTP2, MDFI, MEDAG, MEGF10, MEI1, MEIOC, MEP1A, MET, MEX3B, MGAM2, MGARP, MGAT5B, MGST2, MIOX, MISP, MISP3, MITF, MKRN2OS, MKX, MLXIPL, MME, MMP15, MMP19, MMP2, MMP3, MMP8, MMRN1, MNX1, MOB3B, MOGAT2, MOGAT3, MORC4, MOXD1, MPZL2, MPZL3, MRC2, MRGPRF, MS4A4A, MS4A8, MSANTD3, MSC, MST1R, MSX2, MT1G, MTCL2, MTCL3, MTTP, MTUS1, MTX3, MUC1, MUC17, MUC2, MUC20, MUC5AC, MUC5B, MUC6, MUC7, MUCL3, MXRA7, MYB, MYBL1, MYBPC1, MYCN, MYH14, MYH2, MYLK, MYLK3, MYO15B, MYO1A, MYO1D, MYO1G, MYO5A, MYO5B, MYO5C, MYORG, MYPN, MYRFL, NACAD, NALCN, NAP1L2, NAT2, NAV1, NAV3, NBEA, NBEAL2, NCMAP, NDRG2, NEB, NECAB1, NEDD4, NEGR1, NEK3, NEUROG2, NGF, NHERF4, NHSL1, NHSL2, NID2, NIN, NIPAL2, NKD1, NKX6-1, NLRP10, NLRP3, NMNAT3, NNMT, NOCT, NOSTRIN, NOTCH2, NOTUM, NOX1, NOXA1, NPAS3, NPC1L1, NPFF, NPR3, NPTX1, NR1I2, NR3C1, NR4A1, NR4A2, NR5A2, NRARP, NRIP3, NRK, NRP1, NRP2, NRROS, NRXN2, NT5E, NTF3, NUAK1, NUDT8, NXPE3, OAS1, OCLN, ODAM, OGFRL1, OLFM4, OLFML2B, OLFML3, OMG, OPCML, OPLAH, OR10J1, OR2L13, OR2W3, OR51E2, ORM2, OSMR, OTC, OVGP1, OVOL1, OVOL2, OXER1, OXTR, P2RX6, P2RX7, P3H2, P3H3, PAG1, PAGE2B, PAGE4, PAH, PAK6, PALM3, PALMD, PAPPA, PAPSS2, PAQR8, PARVG, PBX3, PCDH1, PCDHGA12, PCDHGB4, PCDHGC4, PCDHGC5, PCK1, PCK2, PCOLCE, PDCD1LG2, PDE10A, PDE1C, PDE2A, PDGFRA, PDGFRB, PDLIM3, PDLIM4, PDPN, PDX1, PDZD2, PDZK1IP1, PEAR1, PEX5L, PGC, PGCKA1, PGR, PHACTR1, PHC1, PHETA1, PHGR1, PI3, PIEZO2, PIGR, PIK3AP1, PIK3C2B, PIK3CD, PIP5K1B, PIWIL4, PKDCC, PKHD1, PKIA, PKP3, PLA1A, PLA2G2A, PLA2G2F, PLA2G4C, PLA2G4E, PLA2G4F, PLAAT2, PLAAT3, PLAT, PLCH1, PLD5, PLEKHB1, PLEKHG1, PLEKHH1, PLEKHO1, PLK2, PLLP, PLOD2, PLPP2, PLPPR1, PLPPR4, PLPPR5, PLS1, PLXNA4, PLXNB1, PLXNC1, PMFBP1, PMP22, PNLDC1, PNLIPRP3, PNMA5, PODN, POF1B, POU2AF1, POU2AF3, POU3F2, PPFIBP2, PPP1R14D, PPP1R18, PPP1R1B, PPP1R36, PPP1R3C, PPP2R2B, PPP2R3A, PRAP1, PRDM8, PREX1, PRICKLE2, PRKCZ, PRKG1, PRODH, PROM1, PROM2, PRR15, PRR15L, PRR27, PRRG2, PRRX1, PRSS1, PRSS16, PRSS22, PRSS8, PRTG, PRUNE2, PSD4, PSG5, PTGER3, PTGES, PTGFR, PTGIS, PTHLH, PTK6, PTN, PTP4A3, PTPN14, PTPN22, PTPN6, PTPRH, PTPRM, PTPRN, PTPRO, PTPRT, PTX3, PVALB, PYGL, PYGO1, QKI, RAB11FIP4, RAB17, RAB20, RAB23, RAB25, RAB31, RAB37, RAB3B, RAB40B, RAC2, RAD21L1, RAET1E, RAET1G, RAI14, RALGAPA2, RALGPS1, RAP1GAP, RAPGEF5, RAPGEFL1, RARRES2, RASA4B, RASAL1, RASAL2, RASIP1, RASSF6, RASSF8, RBBP8NL, RBM24, RBM47, RBP2, RCN3, RCSD1, RDH10, RDH16, RECQL, REEP6, REG1A, REG3A, REG4, REM1, RENBP, RFTN1, RFX8, RGN, RGS16, RGS5, RGS7, RGS9, RHOU, RHOV, RIIAD1, RIMS2, RINL, RIPK3, RNASE1, RNASE11, RNASE4, RNASET2, RND1, RND3, RNF128, RNF150, RNF17, RNF183, RNF186, RNF223, RNF43, ROBO4, RORA, RORB, RORC, ROS1, RPL10L, RRAD, RSPH1, RTKN, RTL8B, RUNX1T1, RUNX2, S100A14, S100A2, S100A3, S100P, S1PR1, SAA1, SAA2, SACK1A, SACK1E, SACK1F, SACK1H, SACS, SAMD3, SAMD4A, SAMD5, SAMD9, SAMD9L, SARDH, SBSN, SCEL, SCG5, SCGB2A1, SCHIP1, SCN1A, SCN1B, SCN3B, SCN8A, SCNN1A, SDC1, SDCBP2, SDR16C5, SEC14L6, SEL1L3, SELENOP, SEMA4G, SEMA6D, SEPTIN4, SERPINA3, SERPINA4, SERPINB4, SERPINB7, SERPINE1, SETBP1, SEZ6, SFTA2, SFTPB, SGCE, SGK1, SGK2, SGPP2, SH2D3A, SH2D5, SH2D6, SH3BGRL2, SH3BP1, SH3GL3, SH3RF3, SH3YL1, SHC3, SHC4, SHD, SHE, SHH, SHISA4, SHISAL1, SHOX2, SI, SIDT1, SIGLEC12, SIGLEC9, SIM1, SIX2, SIX4, SLAMF6, SLAMF7, SLC14A1, SLC16A12, SLC16A5, SLC16A7, SLC17A4, SLC18B1, SLC19A3, SLC1A7, SLC22A23, SLC22A3, SLC22A4, SLC23A3, SLC24A3, SLC26A9, SLC27A5, SLC29A2, SLC29A3, SLC2A14, SLC2A5, SLC34A2, SLC35D3, SLC35F3, SLC35G2, SLC35G6, SLC37A1, SLC38A11, SLC38A5, SLC39A5, SLC3A1, SLC40A1, SLC43A1, SLC44A3, SLC44A4, SLC4A10, SLC4A7, SLC51B, SLC52A3, SLC5A1, SLC5A9, SLC60A1, SLC67A1, SLC68A1, SLC6A19, SLC9A2, SLC9A4, SLC9A9, SLCO2B1, SLIT3, SLITRK2, SMAGP, SMCP, SMIM22, SMIM24, SMIM3, SMPD3, SMPDL3B, SMPX, SMYD3, SNAI2, SNAPC1, SNED1, SNORC, SNX29, SOAT1, SORCS2, SOWAHB, SOX2, SOX9, SP140, SPACA4, SPANXC, SPATA13, SPATA4, SPATA6L, SPDEF, SPEG, SPINK1, SPINK4, SPINK7, SPINT1, SPINT2, SPIRE1, SPIRE2, SPMIP11, SPN, SPNS2, SPNS3, SPOCD1, SPOCK1, SPOCK3, SPRY1, SPTSSB, SPX, SRPX, ST14, ST3GAL3, ST6GAL2, ST6GALNAC1, ST6GALNAC5, ST8SIA4, STAC, STAC3, STAP2, STARD10, STARD8, STARD9, STC1, STC2, STK32A, STON1, STXBP2, STXBP6, SULT1C2, SULT1E1, SULT2B1, SUSD5, SV2A, SVEP1, SYDE1, SYK, SYNE1, SYNPO2L, SYT13, SYT14, SYT8, SYTL1, SYTL3, TACSTD2, TAFA2, TANC2, TBC1D30, TBC1D9, TBCEL, TBX15, TBX18, TBX4, TBX6, TC2N, TCEAL2, TCEAL5, TCF21, TCN1, TDRD10, TDRD12, TEKT5, TENM2, TESC, TEX11, TEX35, TEX48, TF, TFF1, TFF2, TFF3, TGFA, TGFB1I1, TGFB2, TGFBI, TGM2, THBS1, THEMIS2, THSD1, TIAM2, TICAM2, TIE1, TIMP2, TIMP3, TINAG, TJP3, TLDC2, TLL1, TM4SF20, TM4SF4, TM4SF5, TMC4, TMC5, TMC7, TMC8, TMED6, TMEM102, TMEM125, TMEM139, TMEM144, TMEM150B, TMEM158, TMEM200A, TMEM233, TMEM238, TMEM238L, TMEM239, TMEM253, TMEM40, TMEM45A, TMEM45B, TMEM52, TMEM54, TMEM62, TMEM65, TMEM71, TMEM82, TMPRSS13, TMPRSS2, TMPRSS4, TMPRSS5, TMT1B, TMTC1, TMTC2, TNC, TNFAIP3, TNFAIP6, TNFRSF11A, TNFRSF8, TNFRSF9, TNFSF13, TNFSF14, TNFSF8, TNNC1, TNNI1, TNNI3, TNNT2, TNS2, TNXB, TOGARAM2, TOX2, TOX3, TP53AIP1, TPPP, TPST1, TRAM2, TREM2, TRIM10, TRIM15, TRIM31, TRIM55, TRIM6, TRIM9, TRPA1, TRPC1, TRPC6, TRPM4, TRPV3, TSPAN11, TSPAN12, TSPAN13, TSPAN15, TSPAN4, TSPAN7, TSPAN8, TSPO2, TSSK1B, TSTD1, TTBK1, TTBK2, TTC22, TTC39A, TTC9, TTLL10, TTLL13, TTLL6, TTR, TUBB6, TXLNB, TXNDC2, UBD, UCN2, UGT2A3, UGT2B15, UGT3A2, UGT8, ULBP2, UNC5CL, UNC93A, UPK2, USH1C, USP44, VAMP8, VASN, VAT1L, VCAM1, VCAN, VCX, VCX3B, VEGFC, VEPH1, VGLL3, VIL1, VILL, VIPR1, VSIG1, VSIG2, VSNL1, VSTM5, VWA2, VWDE, VWF, VXN, WDR35, WDR38, WHRN, WIPF1, WNK3, WNK4, WNT2, WNT5A, WNT9A, WWTR1, XG, XK, XKR3, XKRX, YAP1, YPEL4, ZBED3, ZBTB10, ZC3H12C, ZCCHC24, ZDBF2, ZDHHC23, ZEB1, ZEB2, ZFHX4, ZFP57, ZFPM2, ZIK1, ZMYND15, ZNF117, ZNF135, ZNF141, ZNF219, ZNF296, ZNF365, ZNF366, ZNF385D, ZNF418, ZNF451, ZNF549, ZNF626, ZNF671, ZNF677, ZNF697, ZP1
